Paper: PMC12754465
Source: Rummagene, which extracts columns of genes from supplementary tables. Genes are given as human symbols even where the study used another organism, and not in the table's order.

Column: ab-25-0135.nxml-Table_5-Gene_symbol
Genes (21): ANKRD34A, ATP4B, B3GNT7, C3orf85, CA7, COL11A2, CYP4F22, DOK5, HOXD13, KCTD16, LBP, MYOC, NEK10, PLA2G2A, SCGB1A1, SI, SLC5A8, SLPI, UPP2, VSNL1, WFDC5
